Gene lists read by software from the paper's tables and supplementary files (Rummagene). Names were converted to human gene symbols, whatever the organism studied; row order is not kept.

Genes (42): NTRK1 GSK3A FLT3 PIK3CD KIT XIAP GSK3B PARP1 AURKC WEE1 IKBKB NTRK2 AURKB PDK1 PDGFRA SRC PRKAA1 RET IGF1R PIK3CA CHEK1 PIK3CB ABL1 MTOR NTRK3 CHEK2 JAK2 TOP1 ROCK1 TEC NAMPT PARP2 PLK3 ROCK2 MAP3K7 PLK1 TBK1 KDR PLK2 BRAF PDGFRB EGFR
Column: NIHMS1949517-supplement-Supplemental_File.pdf-1-Unnamed_1

Genes (48): PRKCB AKT2 FGFR3 ATM FGFR2 BRAF BCL2L1 GSK3B CDK1 CASP3 AKT1 RPS6KA1 KIT PTK2B HDAC1 HDAC2 PDGFRB AURKA ABL1 RAF1 BRD4 PRKDC ESR1 CASP7 CDK6 AURKB RPS6KB1 FGFR1 BRDT BRD3 CDK4 KDR HDAC3 PIM1 MAP2K1 MAPK8 HDAC6 BRD2 PDGFRA BCL2 BCL2L2 MCL1 PIM3 PTK2 GSK3A DHX9 MDM2 MAP2K2
Column: NIHMS1949517-supplement-Supplemental_File.pdf-2-NTRK1

Paper: PMC11185412
